Source: Rummagene, which extracts columns of genes from supplementary tables. Genes are given as human symbols even where the study used another organism, and not in the table's order.

Genes (278): ABHD1, ABTB2, ACKR4, ADAR, ADGRG6, ADRB2, AKAP7, ANKRD35, APOBEC3B, APOL3, ARHGAP26, ATAD1, ATF3, ATXN3, AZI2, B2M, B3GALT2, BATF2, BHLHE41, BMAL2, BPNT1, BST2, BTC, C2, CA9, CASP4, CASP7, CASP8, CBLN3, CD274, CD47, CD74, CDADC1, CDKN2AIP, CGAS, CGNL1, CHI3L1, CHST1, CIITA, CITED1, CLEC2D, CMPK2, CMTR1, CMTR2, CNDP1, CNP, COXFA4L3, CSDC2, CSRNP2, CUL4B, CXCL10, CXCL9, CXCR4, CYP2J2, DAPP1, DAXX, DCP2, DDIT4L, DHX58, DMRT2, DRAM1, DRC10, DTX3L, EDN1, EHD4, EIF2AK2, EPHX2, EPSTI1, ERAP1, ESR1, EYA1, F2RL1, FBXO16, FBXO33, FCGR1A, FEZ1, FLT3LG, FLVCR2, FOXS1, GBP1, GBP2, GBP4, GBP5, GBP6, GDAP2, GGT6, GJA5, GPR63, GRINA, GTF2B, GUCY1A1, GXYLT2, GYPC, HAS3, HECTD2, HERC5, HERC6, HES4, HS3ST1, ICAM1, ICAM2, IDO1, IFI16, IFI27, IFI35, IFI44, IFI44L, IFI6, IFIH1, IFIT1, IFIT2, IFIT3, IFIT5, IFITM1, IFITM3, IFNB1, IL15, IL15RA, IL18BP, IL31RA, IL7, IRF1, IRF2, IRF3, IRF4, IRF7, IRF9, ISG15, ISG20, JADE2, KDR, KIF5C, KRT75, LAYN, LGALS9, LGI2, LMO2, LY6E, MAD2L2, MAP1LC3C, MAP2K6, MARCKSL1, MCHR1, MGST1, MITD1, MLKL, MOB3C, MORC3, MOV10, MS4A8, MTSS1, MX1, MX2, MYADM, MYD88, NAMPT, NECTIN2, NLRC5, NMI, NOSTRIN, NREP, NUAK2, NUB1, OAS1, OAS2, OGFR, P2RY6, PARM1, PARP10, PARP12, PARP14, PARP8, PARP9, PCDH17, PI15, PIK3CD, PLA2G7, PLAC8, PLCXD2, PLEKHA4, PLEKHA7, PLEKHN1, PLIN2, PLSCR2, PML, PNPT1, PPP2R3C, PREX2, PRICKLE3, PSMB10, PSMB8, PSMB9, PTCHD3, PTPRE, RAB8B, RBM43, RFX5, RGS16, RHPN2, RIGI, RNASEL, RNF114, RNF19B, RSAD2, RTP4, RUNX3, SAMD9, SAT1, SCIN, SDS, SERPINB2, SH2D3C, SHFL, SLC15A3, SLC25A28, SLFN11, SLFN12L, SNTB1, SOCS1, SP100, SP110, SP140L, STARD8, STAT1, STAT2, SULT1C4, TACSTD2, TAF3, TAGAP, TAP1, TAP2, TAPBP, TAPBPL, TBX20, TBX21, TCAF2, TDRD7, TENT2, TENT5A, TGM1, TGM2, THEM6, TIFA, TLE4, TLR3, TLR4, TM4SF1, TM6SF2, TMEM100, TMEM106A, TMEM140, TNFAIP3, TNFRSF1B, TNFSF10, TNFSF13B, TRAFD1, TRANK1, TREX1, TRIM14, TRIM21, TRIM25, TRIM38, TRIM5, UBA7, UBE2L6, USP18, USP25, VCPIP1, VWA5A, WARS1, XAF1, ZBP1, ZC3HAV1, ZDHHC14, ZFPM2, ZNF324, ZNF710, ZNFX1
Column: mbio.00101-23-s0006.xlsx-16_hpi_screen-Unnamed_5; mbio.00101-23-s0006.xlsx-32_hpi_screen-Unnamed_5

Paper: PMC10294695
